Gene lists read by software from the paper's tables and supplementary files (Rummagene). Names were converted to human gene symbols, whatever the organism studied; row order is not kept.

Genes (59): HOXA5 ZNF850 HOXA7 SLC9A6 LARP4 PLCL1 LIX1L SMC3 RDX NCOA7 ZNF282 ECE1 ABCB9 AGO4 CABLES1 SYT11 FAM117A AFF4 HOXB7 TMX1 BAALC QSER1 AKAP10 TMEM68 PTPRG LRIG3 CCDC47 JAM2 RCC2 NR6A1 EGFR PPP2R1A ZMYND11 SPTLC3 TSTD3P GATA6 CCNJ ZNF800 SLC39A9 LRIG2 TCF12 PBX1 AQP4 HOXC8 NR2C2 DENND6A ELAVL4 C7 PACRGL MAP3K1 RET PCCA USP27X COL2A1 PTEN ERI2 NTN4 NCOR1 CEP350
Column: srep32954.nxml--Gene_symbol
Caption: to Duroc boar sperm. Target genes with the highest target score (≥90) are shown (**Table 7**)  Target genes for the first 10 down-regulated boar sperm miRNAs in both comparison groups are shown, using target mining selection of miRDB (http://mirdb.org/miRDB/mining.html)ZMYND11SLC9A6AQP4EGFRCABLES1HOXB7AGO4NR2C2ECE1GATA6NCOA7PTENPBX1QSER1ERI2JAM2C7DENND6ACCDC47BAALCRDXMAP3K1TMEM68SLC39A9HOXC8CEP350SPTLC3AFF4PTPRGELAVL4COL2A1ABCB9TCF12RCC2HOXA7SYT11NTN4HOXA5ZNF282USP27XFAM117ACCNJZNF800NR6A1PLCL1SMC3LARP4TSTD3LRIG3PPP2R1APACRGLZNF850TMX1LIX1LPCCAAKAP10NCOR1LRIG2RET

Paper: PMC5011730
